Paper: PMC9508528
Gene lists read by software from the paper's tables and supplementary files (Rummagene). Names were converted to human gene symbols, whatever the organism studied; row order is not kept.

Column: bsr-42-bsr20221041.nxml--Gene
Caption: the 2-∆∆Ct comparative cycle threshold method. All primer sequences used were as shown in **Table 1**  Primer sequences used for RT-qPCR analysisGAPDHIFN-γTNF-αTGF-βIL-10ARG1NOX2INOSNQO1HO-1GCLCZO-1occludin
Genes (8): ARG1 GAPDH NQO1 IL10 CYBB GCLC HMOX1 TJP1
